Gene lists read by software from the paper's tables and supplementary files (Rummagene). Names were converted to human gene symbols, whatever the organism studied; row order is not kept.

Genes (5): GSDMA GSDMB GSDMC GSDMD GSDME
Column: 40364_2022_Article_391.nxml--Gasdermin
Caption: drugs. Chemotherapeutic drugs, such as doxorubicin and cisplatin, activate caspase-3 and then cleave GSDME [**2**]  Induction and cleavage of gasdermin familyGSDMAGSDMBGSDMCGSDMDGSDME

Paper: PMC9229852
